Paper: PMC5783853
Source: Rummagene, which extracts columns of genes from supplementary tables. Genes are given as human symbols even where the study used another organism, and not in the table's order.

Column: JCMM-22-1350-s001.docx-0-ABCC9
Caption: conformed to our previous study 10. And the genes list is provided in Table **S1**  Table S1 103 cardiac conduction disorder‐genes for filter  Click here for additional data file
Genes (10): CACNA2D1 DES GBE1 KCNE2 LMNA MYPN SCN3B SNTA1 TNNI3 TRDN

Column: JCMM-22-1350-s001.docx-0-ACTN2
Caption: conformed to our previous study 10. And the genes list is provided in Table **S1**  Table S1 103 cardiac conduction disorder‐genes for filter  Click here for additional data file
Genes (10): CASQ2 DMD GLA KCNJ2 PKP2 RANGRF SCN5A SYNE1 TNNI3K VCL

Column: JCMM-22-1350-s001.docx-0-ACTC1
Caption: conformed to our previous study 10. And the genes list is provided in Table **S1**  Table S1 103 cardiac conduction disorder‐genes for filter  Click here for additional data file
Genes (9): CALM1 DOLK GPD1L KCNQ1 LDB3 MYO6 PLN SCN4B TNNC1

Column: JCMM-22-1350-s001.docx-0-AGL
Caption: conformed to our previous study 10. And the genes list is provided in Table **S1**  Table S1 103 cardiac conduction disorder‐genes for filter  Click here for additional data file
Genes (9): CALM2 DSG2 HCN4 KCNJ5 MYOZ2 PRKAG2 SCN10A TCAP TNNT2

Column: JCMM-22-1350-s001.docx-0-AKAP9
Caption: conformed to our previous study 10. And the genes list is provided in Table **S1**  Table S1 103 cardiac conduction disorder‐genes for filter  Click here for additional data file
Genes (7): DSP HFE KCNJ8 MYH6 RANGRF SEMA4D TP63

Column: JCMM-22-1350-s001.docx-0-ANK2
Caption: conformed to our previous study 10. And the genes list is provided in Table **S1**  Table S1 103 cardiac conduction disorder‐genes for filter  Click here for additional data file
Genes (7): DPP6 HEY2 KCNE5 MYH7 RBM20 SGCB TPM1

Column: JCMM-22-1350-s001.docx-0-ANKRD1
Caption: conformed to our previous study 10. And the genes list is provided in Table **S1**  Table S1 103 cardiac conduction disorder‐genes for filter  Click here for additional data file
Genes (9): COX15 EMD JPH2 KCND3 MYH11 RYR2 SGCA TMEM43 TTN

Column: JCMM-22-1350-s001.docx-0-CAV3
Caption: conformed to our previous study 10. And the genes list is provided in Table **S1**  Table S1 103 cardiac conduction disorder‐genes for filter  Click here for additional data file
Genes (8): EYA4 JUP KCNE3 MYBPC3 MYOT RRAGC SGCD TMPO

Column: JCMM-22-1350-s001.docx-0-CACNA1C
Caption: conformed to our previous study 10. And the genes list is provided in Table **S1**  Table S1 103 cardiac conduction disorder‐genes for filter  Click here for additional data file
Genes (9): CRYAB FKRP KCNH2 LAMP2 MYL2 SCN1B SGCG TNNI1 TTR

Column: JCMM-22-1350-s001.docx-0-CACNB2B
Caption: conformed to our previous study 10. And the genes list is provided in Table **S1**  Table S1 103 cardiac conduction disorder‐genes for filter  Click here for additional data file
Genes (9): CSRP3 FXN HADHA KCNE1 MYL3 SCN2B SLMAP TNNT2 TRPM4
